Paper: PMC6446352
Source: Rummagene, which extracts columns of genes from supplementary tables. Genes are given as human symbols even where the study used another organism, and not in the table's order.

Column: 12969_2019_Article_315.nxml--Symbol
Caption: patients. DNA methylation has traditionally been believed to be negatively correlated with gene expression [**2**]  The ideal genes for possessing negative correlation with CpG markers with a 5% change in M450K and a two-fold change in HTA 2.0 between KD patients and controlsCD177VNN1NLRC4S100A12GPR84ARG1CLEC4DHPEMR1CR1P2RY14CLCLPCAT2IL1B
Genes (14): HP LPCAT2 CLC VNN1 CD177 GPR84 CLEC4D ADGRE1 IL1B NLRC4 S100A12 ARG1 P2RY14 CR1
